Gene lists read by software from the paper's tables and supplementary files (Rummagene). Names were converted to human gene symbols, whatever the organism studied; row order is not kept.

Genes (23): ATG9B, ATG10, ATG2B, WIPI2, ATG7, NBR1, OPTN, ULK2, WDR45, GABARAP, GABARAPL1, ATG4A, ATG9A, ATG16L1, ATG4C, ATG3, WIPI1, ATG101, TAX1BP1, ATG4D, ATG4B, GABARAPL2, ATG5
Column: cells-06-00021.nxml--Core_Autophagic_Process
Caption: (4) the transmembrane protein ATG9 [8,9]. Human ATG protein names are used here, see **Table 1**  Zebrafish (Danio rerio) orthologues of human autophagy genes, with amino acid percentage identity and allele availability at the Sanger ZMP. ULK: UNC-51-like kinase; ZMP: Zebrafish Mutation Project; PE: phosphatidylethanolamine, mTORC1: Mammalian Target of Rapamycin Complex 1, AMPK: Adenosine Mono-Phosphate Kinase; ER: Endoplasmic Reticulum; PtdIns3K: Phosphatidylinositol 3-Kinase; VPS34: Vacuolar Protein Sorting 34Nucleation stepulk1bULK2ATG13/KIAA0652Fip200/RB1CC1ATG101Class III PI3-kinase complex (PIK3C3)PtdIns3K/VPS34Beclin1p150Atg12 conjugation systemATG7ATG10ATG5ATG16L1Atg8 conjugation systemMAP1-Lc3BMAP1-Lc3CGABARAPGABARAPL1GABARAPL2ATG4AATG4BATG4CATG4DATG3Other core Atg proteins during autophagosome formationATG2BATG9AATG9BWIPI1WIPI2WIPI3/WDR45BWDR45Autophagy receptor proteinsSQSTM1/p62OPTNCALCOCO2/NDP52NBR1TAX1BP1

Paper: PMC5617967
